Paper: PMC10789239
Gene lists read by software from the paper's tables and supplementary files (Rummagene). Names were converted to human gene symbols, whatever the organism studied; row order is not kept.

Column: 1415-4757-GMB-46-04-e20220321.nxml-Table_3-coa-_PCR
Genes (7): C2, C3, C4A, C5, CD1A, CD1C, CD1D
